Paper: PMC7584603
Source: Rummagene, which extracts columns of genes from supplementary tables. Genes are given as human symbols even where the study used another organism, and not in the table's order.

Column: 41467_2020_19227_MOESM10_ESM.xls-Differentially_expressed_Genes-gene
Caption: After isolating human microglia from MITRG or **5**  Supplementary Data 5
Genes (340): PARP9, SQSTM1, MX1, NFKBIA, ABCG2, PSME2, RHOBTB3, JAML, APOL6, LIMS1, RESF1, CD180, ACY3, CTSD, TMIGD2, NRP2, CEP295, SLC7A8, CCL3L1, SRGAP1, TRIM22, B4GALT1, CASP4, RDX, BMP2K, ISG15, MNDA, UNC5B, EMB, SDF2L1, MAN2A1, HTATSF1, ATP6V1F, DHRS9, EBI3, DIAPH1, RHOB, LITAF, CLEC9A, BAZ1A, SERPINB9, SPATA13, ZNF791, FGF20, KLF6, RNASE6, OGFRL1, CD40, PTH2R, RNF213, CCL4L2, SMCO4, RELB, EPSTI1, PLAC8, PFKFB3, RGS1, TUBA1B, OLR1, PIM3, EIF3H, MX2, TMEM131, MS4A7, HLA-DOA, PIEZO2, IRF1, SOD2, SRGN, DENND2D, XAF1, HLA-DQA1, SP110, CTTNBP2, AEBP1, RHOH, CCL5, CD44, GALNT6, DUSP1, OAS3, LDHA, STING1, DUSP6, SUCNR1, SLC1A3, NPL, BCL6, ADGRE2, SEMA4D, AGR2, TAP1, OAS1, DTX3L, SLC20A1, RGS18, SGK1, REL, BHLHE41, MRC1, ARHGAP21, POU2F2, ZFP36, GP9, SAMD9L, RASA1, ZBTB37, FNBP1L, SELENBP1, SERPING1, PHACTR1, PDK1, H4C3, HERC5, PECAM1, TMEM176B, EIF2AK2, OASL, YBX3, NCF1, MMRN1, TPT1, ITPR2, ASAH1, MBP, HLA-DRA, DDIT3, AIDA, SRP72, IGSF10, FILIP1L, PAQR5, FOLR2, NBL1, ASPH, IL4I1, CALR, SKIL, LACTB, SLC39A10, RFLNB, CEBPB, EGFL7, HLA-DQB1, IRF7, CRYBG3, CST3, OLFML3, PTGER4, CEBPA, FAM177A1, S100A11, HLA-DPA1, PYGL, IFI44, CEBPD, LGALS3BP, EPB41, HVCN1, USP53, TIGD4, SAMD9, ITPR1, GAPT, CD9, IFIT1, ZSWIM6, CHDH, FXYD5, PDPN, MINDY2, OAS2, TMIGD3, IFIT3, RABGAP1L, ADGRE1, HLA-DMB, HLA-F, SAMD4A, RASGEF1B, BST2, CYTL1, CCL4, SRGAP2B, BRI3BP, PLAUR, TGFBR1, SCPEP1, SOCS6, CCL3, PDIA3, PARP14, KIF20B, SLC38A2, LCP2, HLA-DQA2, CH25H, PLEK, IFIT2, ITGB7, CHI3L1, BASP1, IER5L, MS4A6A, CCDC88A, CFAP97, TLR3, SPP1, CD83, RSL1D1, PLA2G7, TNFSF13B, LMO7, C2, UGCG, IFI27, TNFAIP3, CD74, RUNX1, ID2, IER2, PDE4DIP, CCL2, MIS18BP1, DDX60, DBI, CLEC11A, IFRD1, GYPC, ANXA5, USP18, HLA-DPB1, BZW2, BIN1, CKB, PMEPA1, PDIA6, ARHGAP20, HLA-A, NFKB1, SCIN, SNCA, NAP1L1, ADGRG1, CSTB, CYBB, HLA-DRB1, PDGFA, DAAM1, LILRB1, EIF3E, BEX3, HLA-DMA, BMPR2, HCST, SHTN1, PTPN12, TPM3, GABARAPL1, ACAA2, HAMP, P2RX7, CD14, DAPP1, STAT1, LYZ, IFITM3, PPM1K, TIAM1, FOS, FTH1, CMKLR1, PLEKHG5, RABGAP1, IER5, APOC1, HSP90B1, LILRB4, TNFSF10, PLAT, HLA-DRB5, IFI6, ANXA3, GBP4, UBE2L6, RTTN, CIMAP1B, HSPA5, DDX60L, IFI35, TLR2, KCNJ5, IL1B, CFAP210, YWHAH, SHISA5, GBP1, NFKB2, LAP3, RGS16, IL3RA, SSBP2, GIMAP7, LYVE1, RD3, PLSCR1, ESF1, PLXDC1, ITGAX, GNAQ, IGF1, CD58, PIP5K1B, SLC40A1, CCND1, EEF1A1, RAC2, FCGR3A, EFNB2, IFI44L, SESN3, LIPA, GADD45B, LY6E, IFITM2, RNF19B, CRYBB1, KCTD12, APOE, GPR84, TYMP, VSIG4, CACNA1D, CXCL10, MAFB, WARS1, SPRY1, GAL3ST4, FSCN1, STAB1

Column: 41467_2020_19227_MOESM9_ESM.xlsx-WT-MITRG_scRNA_DEG_0_01-Table_S5_WT-MITRG_scRNA-seq_DGE_Related_to_Figure_6_Results_of_DGE_analysis_between_all_clusters_present_in_WT_MITRG_xMGs
Caption: mice we found four transcriptionally distinct sub-populations of microglia (Fig. 6a and Supplementary Data **4**)  Supplementary Data 4
Genes (183): HVCN1, CD44, PLXDC1, CX3CR1, CD74, FCGR3A, MS4A7, HERC5, PARP9, IFI35, IFI27, MT-ND2, RPL36A, SEMA7A, CD81, CHDH, RPL26, PFKFB3, NECTIN3, IFIT2, BEX3, RPL27A, ITPR2, OTULINL, CFAP210, RHOH, S100A11, ITGB5, CLEC12A, RNF213, TYMP, IL3RA, B2M, APOE, IFI44, LTB4R, HLA-DQA1, RFLNB, TPT1, FCGRT, HLA-A, MS4A6A, RAC1, TMBIM1, RPL9, IL4I1, IFI44L, ISG15, MX2, MX1, RPS21, BST2, HLA-DRB1, AGR2, EEF1A1, MT-ND4L, APBB1IP, HLA-DMA, RPL37A, ADGRE1, RPLP1, PARP14, EPSTI1, TNIP1, MS4A4A, HLA-DPA1, XAF1, P2RY13, SLC6A6, MBP, CTTNBP2, LPAR5, QKI, OAS1, RPS18, PDE4DIP, ESYT1, RPL31, RUNX1, RPL28, GHRL, SPP1, GAL3ST4, LAP3, PTPN12, DDX60L, PRKCB, IER2, C3, RPL37, LYVE1, EIF2AK2, VCL, GP9, IFI6, RAC2, PROCR, RD3, SELPLG, LTC4S, FTH1, KLHL6, ABCG2, SP110, OAS3, RPL13, GATA4, APOL6, OLFML3, JUN, RPS25, TNFSF13B, CACNA1D, MPZL2, ABCC4, CCL3L1, PLAC8, MT-ND5, MKNK1, GPAT3, IRF7, RPS29, IFIT3, GLIPR1, RGS18, RPL38, SCPEP1, HTRA1, HLA-DRB5, C1QA, SAMD9L, PYGL, A2M, BIN1, ATP2A3, FUT8, ANXA3, UNC5B, RPS8, PLA2G7, IFIT1, CTSB, LY6E, CCDC50, FCGR1A, TRIM22, MNDA, RPL12, CH25H, GAPT, MMRN1, HLA-DRA, RPL14, PSME2, ADAR, MRC1, RPS23, P2RY12, CD99, OAS2, SRGAP2, MAF, HLA-DMB, ADGRE2, MARCKS, FHL3, STAT1, CLEC9A, SLCO2B1, ITGB7, DYNLT5, HLA-DPB1, ZFP36, CIITA, RPL23A, IFITM3, RPS12, PLSCR1, FRRS1, CNST, ITM2B, HLA-DQA2, DBI

Column: 41467_2020_19227_MOESM9_ESM.xlsx-5X-MITRG_scRNA_DEG_0_01-Table_S5_5X-MITRG_scRNA-seq_DGE_Related_to_Figure_6_Results_of_DGE_analysis_between_all_clusters_present_in_5X-MITRG_xMGs
Caption: mice we found four transcriptionally distinct sub-populations of microglia (Fig. 6a and Supplementary Data **4**)  Supplementary Data 4
Genes (320): PLAT, LITAF, ITGAX, HTRA1, CPED1, HLA-DQA2, TIGD4, EDN1, PTH2R, STAB1, FCGRT, RHOH, BRI3, UNC13D, ALOX5AP, HLA-A, MS4A7, GIMAP8, EPSTI1, WARS1, SSBP2, PTGER4, IPCEF1, FGF20, SLCO2B1, PDE4DIP, IFIT2, CFAP210, ADAM28, AXL, PDPN, HLA-DMB, HERC6, IRF1, LPL, DTX3L, RABGAP1L, ANXA5, SLC9A9, USP18, NINJ1, B2M, MS4A6A, SELPLG, IFI35, BIN2, S100A11, GIMAP1, FABP5, TREM2, SERPING1, DIAPH1, IL3RA, OLR1, ABCG2, ITM2C, CYBB, HSP90B1, MPZL2, A2M, CACNA1D, RAMP1, PLXDC1, MARCKS, MYO1E, P2RY13, IQGAP2, IER3, HLA-DRB5, EGFL7, PDK1, SHISA5, MAFB, MPDZ, DBI, IFI44, IL6ST, PLXDC2, RGS19, TRIM22, GLDN, AOAH, SLC11A1, OCIAD2, OLFML3, ADAR, FGL2, HLA-C, NMI, GP9, MX2, HBD, SRGAP2C, VEGFB, HERC5, LRRC39, CSF1R, STAT2, CXCR4, LGALS3, ATM, SEMA4D, LTC4S, C12orf75, GYPC, IFITM2, OAS3, LGALS1, QKI, C1QB, FOLR2, IL1B, CD44, WLS, ADGRE1, RD3, PARP14, SPP1, XAF1, HLA-DPB1, GAPT, FSCN1, SLC4A7, RHOBTB3, SLC7A8, LY6E, SIGLEC10, CSTB, CD74, ANXA3, EMB, ATP6V1F, ADGRE2, CX3CR1, IFIT1, TNFSF13B, GBP1, S100A13, PLEKHO1, HLA-DMA, CABP4, LYL1, UBE2J1, HSPA5, CH25H, PSME2, SCIN, UNC93B1, ITGAM, HLA-DQA1, LGALS3BP, TGFBR1, P2RY12, ISG15, LAP3, GBP4, SUSD3, HLA-DQB1, IFI44L, MAF, DNAJA1, GAL3ST4, CCL3, IRF7, FCGR3A, PRPF38B, IFI27, DDX60, ACY3, MRC1, LYVE1, SLC11A2, AGR2, MEF2A, RB1, PLAC8, MYD88, TMIGD2, RNASE6, APLP2, LPAR6, RFLNB, CXCL10, CLEC12A, HLA-DPA1, OASL, DHRS9, NUDT4, SERPINB9, TMEM144, STAT1, CYTH3, TNFSF10, LAPTM5, NPL, TIAM1, ID2, YWHAH, APOC1, TMEM154, MX1, FTH1, RTTN, APOC2, NECTIN3, NCF1, LIPA, DYNLT5, ITPR2, AHR, CD63, CD9, JAML, SAMD9L, NAP1L1, TYMP, ITPR1, C3, LGALS9, KCTD12, CCND1, SOCS6, EIF1, GALNT1, KLF6, CST3, CLEC9A, PADI2, RAB3IL1, SMCO4, RGS10, GIMAP4, CMYA5, BTG1, CD180, IGSF21, OTULINL, ZFP36, GABARAPL1, CIITA, PPM1K, RPL3, C3AR1, FOS, PLA2G7, IFI6, CALM1, OAS2, CTSL, CEBPB, PLPP1, SLC1A3, PIP5K1B, BST2, PDIA3, TAP1, SDCBP, CAPZB, RUNX1, FCGR1A, CHDH, ADGRG1, CTSD, NIBAN1, SRGAP1, DDX60L, MT2A, EIF2AK2, SGK1, IFITM3, CKB, APOE, APOL6, APBB1IP, OAS1, CIMAP1B, MKNK1, RPS28, VSIG4, PRKCA, SQSTM1, ALAS1, IFIT3, PYGL, SP110, ITGB7, C1QA, AIF1, SCPEP1, CD68, TNFRSF13C, IGF1, LILRA4, MSR1, CCDC50, PARP9, PSMB9, GPNMB, NAGK, SPNS2, SRGAP2, MGLL, DYNLT1, HLA-DRA, CHI3L1, PLSCR1, UBE2L6, RNF213, ASAH1, GPR183, STING1, HLA-DRB1, RENBP, ADAP2, VSIR, CD83, ITM2B, MNDA, FOSB, DNASE2
